Paper: PMC10095826
Gene lists read by software from the paper's tables and supplementary files (Rummagene). Names were converted to human gene symbols, whatever the organism studied; row order is not kept.

Column: molecules-28-03124.nxml--Molecule
Caption: Figure 1a. The experimental binding affinities [114] of these host–guest systems are summarized in **Table 2**  The names of the CB8 host and 7 drugs/guests, the experimental binding affinities in kcal/mol, the pKa values of all guests determined experimentally at 298 K and via ChemAxon, and the net charges considered in the current work. The net charge of each molecule is determined by the relative magnitude of its pKa and the experimental condition (pH 7.4) that the binding thermodynamics is measured. The experimental and ChemAxon predicted values of all guests except G5 (Ketamine) are obviously larger than the experimental condition pH 7.4. Thus, all of them are protonated at the nitrogen atom in our modelling. As for guest G5, both the experimental and the ChemAxon results indicate the existence of acid-base equilibria. Thus, both the protonated and deprotonated forms are consideredCB8G1G2G3G4G5G6G7
Genes (6): BAG6, C6orf47, CLIC1, GPANK1, MSH5, PRB3
